Gene lists read by software from the paper's tables and supplementary files (Rummagene). Names were converted to human gene symbols, whatever the organism studied; row order is not kept.

Genes (24): SUSD3, RGS22, KIAA0040, AGTR1, MAGED2, CCDC74A, UGCG, FOXA1, CLSTN2, FSIP1, ZNF92, PKIB, SPOPL, IRX5, GFRA1, PTPRT, RAB30, PRLR, KCTD3, NEK10, AGR3, BTRC, TMEM26, ZNF396
Column: CNR2-7-e2114-s004.docx-0-Gene_symbol

Genes (25): AFF3, MRPS30, COX6C, SCUBE2, ELOVL5, FGF10, DCPH1, ESR1, LMX1B, RABEP1, TBC1D9, IL6ST, ZNF552, STC2, ATOSA, NBPF4, KCNE4, TRPS1, GATA3, BMPR1B, NBPF6, SLC39A6, ELP2, XBP1, TPRG1
Column: CNR2-7-e2114-s004.docx-0-Gene_symbol_1

Paper: PMC11182701
